Source: Rummagene, which extracts columns of genes from supplementary tables. Genes are given as human symbols even where the study used another organism, and not in the table's order.

Genes (22): ALDOC BCL2A1 CCN2 CPNE6 EGLN3 EGR1 EMILIN2 F2RL3 GAPDH LY75 NEK6 OVOL1 REEP1 RGS4 RIPOR3 SAMD11 SEPTIN3 SGPP2 SLC16A3 STC2 WNT7A ZNF292
Column: Table_2.XLSX-Table_S1-Table_S1_Primer_sequences_used_for_qRT-PCR
Caption: gene was employed as the endogenous control. The utilized primer sequences are presented in **Supplementary Table 1**  Click here for additional data file

Genes (1000): ABCA2 ABCA4 ABCA5 ABCB1 ABCC4 ABCC8 ABI1 ABR ACCSL ACER1 ACOT11 ADAM11 ADAM8 ADAMTS15 ADAMTSL2 ADAP1 ADARB2 ADCY2 ADGRB1 ADGRG6 ADGRL3 ADORA2B ADRA2A ADSS1 AGAP1 AGAP3 AGBL2 AGMO AGXT AKAP1 AKAP13 ALDH3B1 ALDOA ALDOC ALG13 ALOX12 AMDHD1 AMER1 AMMECR1 AMPD3 AMZ1 ANGEL1 ANGPTL4 ANKRD13D ANKRD34A ANKS1B ANO1 ANO10 ANO2 AP1M2 AP5B1 AP5M1 APEX2 APOO ARHGAP18 ARHGAP23 ARHGAP26 ARHGAP31 ARHGAP44 ARHGEF17 ARHGEF25 ARHGEF26 ARHGEF3 ARHGEF37 ARMC9 ARX ASAP1 ASAP2 ASB6 ASPNAT ASPRV1 ASRGL1 ATAT1 ATG7 ATG9B ATP11A ATP2B2 ATP6V0A2 ATP6V1B1 ATXN7L1 AUTS2 AVPR2 B3GNT4 B4GALNT2 B4GALT2 BABAM2 BAIAP2 BAIAP2L1 BAMBI BCAR3 BCAS3 BCAS4 BCOR BDKRB2 BEGAIN BMP6 BMP8A BMP8B BRSK2 BRWD3 C1QTNF1 CA11 CABIN1 CABP4 CACNA1C CACNA2D3 CACNA2D4 CACNG2 CACNG6 CAMK1D CAMK2A CAMK2N1 CAMTA1 CAPN15 CAPN5 CAPN8 CARD9 CARNS1 CASK CASZ1 CAV1 CAV2 CBFA2T3 CBS CCDC120 CCDC136 CCDC159 CCDC38 CCDC71L CCDC8 CCDC91 CD274 CD38 CDC37L1 CDC42BPB CDH11 CDH15 CDH2 CDH22 CDH23 CDH4 CDK16 CDK20 CDRT4 CDYL CELF2 CELF4 CEP104 CEP131 CEP89 CFAP46 CHEK2 CHMP2A CHN2 CHRDL1 CITED1 CKB CLCN7 CLDN10 CLEC16A CLEC3A CMPK2 CMTM8 CNKSR2 CNOT8 CNTN5 CNTNAP4 COL23A1 COL27A1 COL2A1 COL4A1 COL5A1 COL6A2 CPNE4 CPNE5 CREBBP CRLF1 CROCC2 CRYL1 CSMD2 CSNK2B CSPG5 CSTF2 CTBP1 CTHRC1 CTIF CTNNA2 CTSZ CUX1 CUX2 CXXC5 CYP1A2 CYSTM1 DBNDD2 DBP DCLK3 DCX DDAH1 DDIT4L DEF6 DIDO1 DIP2C DIS3L2 DLG3 DLL1 DLL4 DLX2 DLX4 DLX6 DMRTA2 DNER DNHD1 DNMT3A DOCK11 DOCK8 DPP10 DPP6 DPYSL5 DRC11 DRC3 DSG2 DUSP2 DUSP4 EBF3 EDF1 EEF1AKMT1 EEF2K EEFSEC EFCAB6 EGFR EGLN3 EGR3 EHBP1L1 EHD2 EHD3 EHMT1 ELANE ELAVL2 ELMO1 EMILIN2 ENTREP1 ENTREP2 EPAS1 EPB41 EPB41L4B EPHA10 EPHA7 EPHB6 EPS8L1 ERC2 ERCC6L EVA1C EVL EXOC3L2 EXOC5 EYA1 EYS F12 FAAP24 FAM110B FAM110C FAM131B FAM151B FAM171A2 FAM199X FAM219B FAM78B FANCB FARS2 FBLN1 FBRSL1 FBXL16 FBXL2 FBXL7 FBXO24 FCN1 FEZF2 FGD5 FGF11 FGF21 FGF3 FGFR3 FIBCD1 FIGN FIGNL2 FLRT2 FLT1 FLT3 FLYWCH2 FMNL1 FNDC10 FOXF1 FOXL2 FRMPD1 FSCN1 FST FTSJ1 FUT1 FUT4 FUT7 FZD7 GAL3ST1 GAL3ST4 GALNT12 GALNT14 GALNT6 GAREM2 GARNL3 GAS6 GATA5 GBX1 GDF6 GDNF GFRA2 GHR GK GLRX3 GLT6D1 GMDS GNAI1 GNAS GPANK1 GPC2 GPD1 GPM6B GPR146 GPR152 GPR176 GPR20 GPRC5B GPRIN1 GRHL1 GRIA3 GRID2IP GRIFIN GRIK2 GRIK4 GRIN2A GRK5 GSDMD GSE1 GTPBP4 GUCY2D GXYLT2 HCN2 HDAC10 HDAC4 HEATR5A HECTD3 HERC3 HHAT HHIPL2 HIVEP1 HMGA1 HMX2 HMX3 HOXA13 HOXA2 HOXA3 HOXA5 HOXA6 HOXA9 HOXB8 HOXD1 HPCAL1 HS3ST3B1 HS6ST1 HS6ST2 HSPA12A HSPA1L HTATIP2 HTRA1 HYDIN IFITM10 IFT81 IFT88 IGDCC4 IGF2 IGFN1 IGSF21 IL17D IMPACT INHA INHBB INPP5A INPP5D INPP5F INSC INSM1 INSRR INTS1 IQSEC2 IQSEC3 IRAK1 IRF5 IRS2 ITGB4 ITIH5 ITPR3 JADE2 JAG2 JAKMIP1 JARID2 JAZF1 JRK KAZN KCNA6 KCNAB2 KCND2 KCNH2 KCNIP3 KCNJ12 KCNJ2 KCNK10 KCNQ1 KCNQ2 KCNQ4 KCNQ5 KCNT1 KCNT2 KCP KCTD1 KCTD15 KDM2A KHDRBS3 KIAA1549L KIAA1671 KIF25 KIF26A KIF26B KLC1 KLF11 KLF2 KLF4 KLHDC4 KLHL13 KLHL14 KLHL21 KLK9 KMT2E L1CAM L3MBTL1 L3MBTL3 LAMB3 LAMTOR4 LANCL3 LARGE1 LARGE2 LAT2 LCN15 LCP1 LDLRAD3 LFNG LGALS8 LHCGR LHFPL6 LHX4 LLGL1 LMNTD2 LMO4 LMOD2 LMX1A LONRF3 LOXL2 LRFN2 LRIG1 LRP3 LRP4 LRRC14 LRRC24 LRRC26 LRRC43 LRRC4B LRRC56 LRRIQ3 LRRK1 LSP1 LY75 MAD1L1 MAGI1 MAP1LC3A MAP2K3 MAP2K4 MAP3K20 MAP6 MAPK12 MARK1 MATN2 MAZ MBOAT2 MCC MCF2L MCIDAS ME3 MED16 MEGF6 MEGF8 MEIS1 MESP2 MEST METRN METRNL METTL24 MFAP4 MGA MICAL1 MID1IP1 MID2 MIER1 MIPEP MITF MKX MLXIPL MMP16 MOGAT1 MORC2 MORC4 MOSPD2 MPRIP MRC2 MROH2A MSH4 MSI2 MSL3 MST1 MTHFSD MTUS2 MYBPC1 MYCBPAP MYH10 MYH9 MYO5B MYO7A MYT1 MYT1L NACC1 NACC2 NAGS NALF2 NAPRT NAV2 NBEA NBL1 NCAM1 NCKAP5L NCOR2 NEK6 NETO2 NFIA NFIC NHLRC1 NHSL3 NID2 NKAIN1 NKX2-5 NLRC3 NLRC5 NOL4L NOTUM NOVA1 NPAS1 NPR1 NPTX1 NRAS NRCAM NRP1 NSMCE3 NSMF NT5DC2 NTN1 NTNG2 NUP188 NUP210 NXPH1 NXPH3 OAS2 OBSCN OBSL1 OCRL ODF2L OGT OLFM2 ONECUT1 OSBPL1A OSBPL5 OTUD5 OVOL1 P4HA2 PAK4 PANK1 PANX1 PARD3 PARN PAX6 PCBP1 PCBP3 PCDH1 PCDH7 PCOLCE PCP2 PCSK2 PDE11A PDE4A PDE6C PDF PDLIM4 PEG10 PEX2 PFKFB3 PFKP PFN3 PGC PGRMC1 PHACTR1 PHF21B PHF8 PHKA2 PHLDB1 PHOX2A PIANP PIF1 PIK3R6 PIM2 PIP4K2A PIP5K1A PIP5K1B PIR PITX1 PITX2 PIWIL4 PKN3 PKNOX2 PLA2G4A PLAGL1 PLCB4 PLCH2 PLCL1 PLEC PLEKHA7 PLEKHG1 PLEKHG5 PLEKHM3 PLK1 PLP2 PLPPR2 PLXDC2 PLXNA2 PLXND1 POFUT2 POLA1 POLR2A POLR3GL PPEF1 PPFIA1 PPFIA3 PPP1R18 PPP1R1A PPP1R35 PPP1R3E PPP2R2B PRAF2 PRDM12 PRICKLE2 PRICKLE3 PRIMA1 PRKAG2 PROK2 PRR18 PRR35 PRR36 PRR5L PRSS23 PRSS8 PTGES2 PTPRB PTPRG PTPRM PTPRN2 PWWP2B QRFP RAB11FIP3 RAB11FIP4 RAB1B RAB22A RAB39B RAB40B RABGAP1 RAD51AP2 RADIL RAI1 RALGAPA2 RAPGEF4 RAPGEFL1 RARA RASEF RASIP1 RBBP7 RBFOX1 RBFOX2 RBM17 RBM24 RCN3 RCOR2 REPS2 RERE RET RFX4 RGMB RGN RGS13 RGS17 RGS9 RHBDL1 RIBC1 RIC3 RILP RIMBP2 RIMKLB RIMS4 RIN2 RIPOR3 RLIM RLN2 RNF123 RNF144A RNF32 RNF43 ROBO2 ROR2 RPGR RPL36A RPL39 RPS6KA2 RPS6KA3 RPS6KA6 RRAGB RSPH6A RTEL1 RTN4RL1 RUNDC3A RUNDC3B RUVBL1 RYR1 SALL1 SALL4 SAMD11 SAMD5 SAMHD1 SASH3 SCAF1 SCARF1 SCARF2 SCMH1 SCML1 SCML2 SCN10A SCN5A SCRN1 SCUBE1 SDC3 SDCBP2 SDK1 SECTM1 SEMA3D SEMA6A SERPINI1 SEZ6 SFMBT2 SFTPB SGCE SGCZ SGPP2 SH2B2 SH2D4B SH3KBP1 SH3PXD2A SH3TC1 SH3TC2 SHANK1 SHANK2 SHISA6 SHISA8 SHISA9 SHMT1 SIM2 SIPA1L2 SIVA1 SKI SLC12A5 SLC16A12 SLC16A3 SLC18B1 SLC22A12 SLC23A1 SLC25A29 SLC25A5 SLC25A53 SLC27A2 SLC34A3 SLC38A1 SLC3A2 SLC41A2 SLC45A4 SLC4A11 SLC4A2 SLC5A9 SLC68A1 SLC6A20 SLC6A3 SLC6A4 SLC7A6 SLC8A2 SLC9A3 SLC9A9 SLC9D1 SLCO5A1 SLIT3 SMAD9 SMARCA1 SMOC1 SMOC2 SMS SMURF1 SMYD3 SNED1 SNX12 SNX22 SNX29 SORCS2 SOX5 SPAG6 SPART SPATA6L SPATS1 SPECC1 SPEG SPHK2 SPOCK1 SPRN SPTB SPTBN1 SPTSSB SSPN ST6GAL2 ST6GALNAC2 ST6GALNAC6 STAG2 STC2 STEAP1 STEAP2 STEAP3 STIM1 STING1 STK32B STK40 STX16 SULF2 SUSD4 SUV39H1 SYN1 SYNGR3 SYNPO SYT17 SYT6 SZRD1 TACSTD2 TAF1 TAF1A TAF1C TAFA5 TANC2 TASOR2 TBX1 TBXA2R TCEA2 TCERG1L TCF15 TCF7L2 TDRD9 TEAD3 TENM3 TENM4 TENT5A TERT TFAP2A TGFB1 TGFB1I1 TGFBR3 TGIF2 TGM1 TGM2 THEM6 THSD4 THUMPD2 TIPE3 TJP3 TLE5 TLL2 TLN2 TLR9 TLX2 TM6SF2 TM9SF3 TMC5 TMCC3 TMEFF1 TMEM101 TMEM102 TMEM143 TMEM145 TMEM151A TMEM158 TMEM164 TMEM191C TMEM200A TMEM200B TMEM201 TMEM59L TMEM94 TMPRSS4 TMPRSS5 TMSB15B TNFRSF6B TNRC18 TNRC6C TNS3 TNXB TOB2 TP73 TPD52L1 TRABD2A TRABD2B TRAPPC9 TRIM36 TRIM4 TRIM67 TSNARE1 TSPAN7 TSPAN9 TSPEAR TTC28 TTYH1 TUB TULP4 TWF2 TWIST2 UBE2N UBQLN2 UBR4 UBTF UCP2 UHRF1 UNC93B1 UNCX USP20 USP31 USP44 VAMP1 VASH2 VAV2 VAX2 VCF1 VPS13D VRK3 VSIR VSX2 VWA2 WDR37 WDR59 WDR81 WNK2 WNT5B WWC1 WWC3 WWOX XKR6 XYLT1 YIF1B ZBTB16 ZBTB46 ZBTB7C ZCCHC14 ZCCHC18 ZCCHC3 ZDHHC21 ZFHX3 ZFHX4 ZFP14 ZFPM1 ZIC2 ZIC4 ZNF182 ZNF292 ZNF423 ZNF473 ZNF507 ZNF514 ZNF521 ZNF630 ZNHIT6
Column: Table_2.XLSX-Table_S5-Unnamed_5
Caption: gene was employed as the endogenous control. The utilized primer sequences are presented in **Supplementary Table 1**  Click here for additional data file

Genes (341): A3GALT2 ABCA4 ABHD18 ABHD6 ABTB2 ACKR3 ACSM2B ACSS2 ADAMTSL4 ADAR ADD2 ADM ADORA2A AGT AK4 AKIRIN2 ALDOC AMN1 AMOTL1 AMOTL2 ANGPTL2 ANGPTL4 ANKRD37 ANTXR2 ANXA13 AP3M2 APLN APOA4 AREG ARG1 ARHGEF19 ARHGEF37 ARID5A ARRDC3 ASB2 ASF1A ATF3 ATG10 ATP8B3 BAMBI BCL2A1 BEND5 BHLHE40 BICDL1 BNIP3 BNIP3L BRD2 BTG2 C3 CA12 CASQ1 CCDC86 CCL2 CCL20 CCN1 CCN2 CCN5 CCNG2 CD82 CDA CDKN1C CHDH CHST3 CIDEB CIDEC CITED4 CLSTN3 COA7 CPNE6 CSPG4 CSRNP1 CSTF1 CTNNBIP1 CTSV CXCL2 CYP26A1 DACT2 DBH DDIT4 DEGS2 DHRS11 DHRS3 DHTKD1 DNAH10 DPPA4 DUOX2 DUSP6 ECHDC3 EFNA1 EFNA3 EGLN3 EGR1 EHF ELF3 ELL ELOA EMILIN2 ENC1 EPCAM EPHA2 EPO ERAP2 ERBB3 ERO1A F2RL1 F2RL3 F3 FAM111A FAM111B FAM13A FASTKD5 FBXL20 FEN1 FHDC1 FIBCD1 FOSL2 G0S2 GABARAPL1 GAL3ST3 GBP1 GLYATL2 GMNN GOLT1A GPR68 GPRC5B GYG2 GYS1 GZF1 HBEGF HES1 HES4 HILPDA HK1 HK2 HMGN3 HSD3B1 ICAM1 ID1 IFFO2 IFI44L IFI6 IFIH1 IFIT1 IGFBP2 IL10RA IL11 IL16 IL1A IMP3 ING5 INHBE INPP5E INSIG2 IQCB1 IRAK3 IRF1 IRF2BP1 IRX3 ISG20L2 ISM1 ITGAL IVL JUNB KCNIP3 KCTD11 KCTD16 KDM3A KDM4B KDM5B KIF26B KLF15 KRT8 LAX1 LDHA LPIN2 LRFN4 LRRC8A LRRN4CL LY75 MAFG MAP3K8 MED12L MEPCE MFSD2A MIDEAS MKNK2 MOAP1 MPI MRPL45 MUC5B MX1 MXI1 MYC MYOM3 MYRF NAGS NCDN NDRG1 NECTIN4 NEK6 NFIL3 NFKBIA NIM1K NOCT NPHP1 NRAP NTNG2 OLFML2A OVOL1 P4HA2 PCK1 PDPN PDZK1 PEX26 PFKFB3 PGF PHACTR1 PHC2 PHF23 PHGDH PHLDA1 PHLDA2 PIK3R1 PIP4P2 PLCXD2 PLK2 PLOD1 PLOD2 PLXNA2 PMEPA1 PNPO PNRC1 POLI PPL PPP1R12B PPP1R3B PPP1R3C PPP1R3G PPP2R2C PRELID2 PRIMA1 PRR3 PTGES PTPRU QSOX1 RARG RASSF5 RBM38 RBP2 REEP1 RGL1 RGS2 RGS4 RIMKLA RIN1 RIOK1 RIPK4 RIPOR3 RND1 RNF144B RNF39 RORA RPUSD2 RPUSD3 RRS1 RSPO1 SAMD11 SAMTOR SARM1 SCG5 SCNN1B SDC3 SDCBP2 SECTM1 SERPINE1 SERPING1 SETD1B SGPP2 SH2B2 SIK1 SLC12A5 SLC16A3 SLC20A1 SLC25A22 SLC2A1 SLC2A3 SLC2A5 SLC34A1 SLC36A4 SLC44A4 SLC45A3 SLC61A1 SLC6A12 SMIM1 SMLR1 SNAPC1 SNX33 SOX9 SP110 SP140 SPAG4 SPATA13 SPI1 SPINT2 SPNS2 SPP1 SPRY1 STC2 SYDE1 SYTL2 TGFBI TGM2 TM4SF1 TMEM139 TMEM170B TMEM171 TMEM207 TMEM45A TMEM51 TMEM74B TMEM97 TNS3 TPBG TPP1 TRANK1 TRIM8 TYSND1 ULK1 UNC5CL UNC80 UPK1B VAV3 WNT7A WSB1 ZDHHC14 ZFAND2A ZNF142 ZNF292 ZNF382 ZNF395 ZNF469
Column: Table_2.XLSX-Table_S11-Unnamed_6
Caption: gene was employed as the endogenous control. The utilized primer sequences are presented in **Supplementary Table 1**  Click here for additional data file

Genes (11): ALDOC EGLN3 EMILIN2 LY75 NEK6 OVOL1 RIPOR3 SAMD11 SLC16A3 STC2 ZNF292
Column: Table_2.XLSX-Table_S13-Unnamed_10
Caption: gene was employed as the endogenous control. The utilized primer sequences are presented in **Supplementary Table 1**  Click here for additional data file

Genes (29): ABCA4 ANGPTL4 ARHGEF37 BAMBI EMILIN2 FIBCD1 GPRC5B KCNIP3 KIF26B LY75 NAGS NEK6 NTNG2 OVOL1 P4HA2 PFKFB3 PHACTR1 PLXNA2 PRIMA1 RIPOR3 SDC3 SDCBP2 SECTM1 SGPP2 SH2B2 SLC12A5 SLC16A3 TGM2 TNS3
Column: Table_2.XLSX-Table_S14-Unnamed_2
Caption: gene was employed as the endogenous control. The utilized primer sequences are presented in **Supplementary Table 1**  Click here for additional data file

Paper: PMC8794705
